Paper: PMC8998616
Gene lists read by software from the paper's tables and supplementary files (Rummagene). Names were converted to human gene symbols, whatever the organism studied; row order is not kept.

Column: ijms-23-03801.nxml--Genes
Caption: conducted with the manufacturer’s protocol. The following primer sequences were used for RT-qPCR analysis (**Table 1**)  Primer sequences used for RT-qPCR analysisYY1FOXP2XBP1MED30KLF6TAF15SLC3A2UBA2UCHL5NAMPTDKC1β-Actin
Genes (11): DKC1, FOXP2, KLF6, MED30, NAMPT, SLC3A2, TAF15, UBA2, UCHL5, XBP1, YY1
